Paper: PMC9641242
Source: Rummagene, which extracts columns of genes from supplementary tables. Genes are given as human symbols even where the study used another organism, and not in the table's order.

Column: DataSheet_1.docx-3-Marker; DataSheet_1.docx-4-Marker; DataSheet_1.docx-5-Marker; DataSheet_1.docx-6-Marker
Caption: patients included in the TCGA and CGGA data is shown in Tables 1 , **S1**  Click here for additional data file
Genes (63): TOX2, NCAM1, SIRPA, FUT4, CD38, NCR3, GZMM, IL22, AHR, TPSAB1, CD4, FOXP3, IL17A, KIT, GZMK, CD163, IL21, HAVCR2, FCER1A, HLA-DRA, PTPRC, ENPP3, RORC, CCR3, CD86, PDCD1, IL9, PRF1, IL4, CD68, CD19, BCL6, NOS2, CD8A, NCR2, TIGIT, CD80, SELL, SIGLEC8, TBX21, HNF1A, CCR7, IL2RA, GZMB, CXCR5, GZMA, MRC1, CD27, IFNG, FCGR3A, IL3RA, NCR1, CLEC9A, CD247, CD14, GZMH, CD83, XCR1, HLA-DRB1, TNFRSF17, CEACAM8, SDC1, CD69
